Paper: PMC10806268 (part 27 of 167)
Source: Rummagene, which extracts columns of genes from supplementary tables. Genes are given as human symbols even where the study used another organism, and not in the table's order.

Column: mmc5.xlsx-h_all_v2022_1_Hs_symbols-Unnamed_90
Genes (1966): A2M, ABAT, ABCA1, ABCB11, ABCB4, ABCC1, ABCC6, ABHD17C, ABL1, ABL2, ACACA, ACADM, ACE, ACLY, ACOD1, ACOX2, ACOXL, ACSL3, ACSL5, ACTA2, ACTB, ACTG2, ACTL6A, ACTL7A, ACVR1, ACVR1C, ADA2, ADAD1, ADAM19, ADAM2, ADAMTS10, ADAMTS13, ADAMTS15, ADAMTS5, ADAMTSL5, ADCY1, ADCY3, ADCY5, ADCYAP1, ADD2, ADGRA2, ADGRE2, ADGRG3, ADH1B, ADM, ADORA1, ADPRHL1, ADRA1B, ADRA2C, ADRB1, ADSS1, AGBL2, AGO3, AGPAT3, AGT, AHR, AIF1, AIFM2, AKAP10, AKAP11, AKAP6, AKAP8L, AKR1B10, AKR1D1, AKT1, AKT2, AKT3, ALAD, ALAS1, ALB, ALDH1A2, ALKBH1, ALOX5, ALPI, ALX1, AMN, ANAPC7, ANGEL2, ANGPT1, ANK1, ANK2, ANK3, ANKH, ANKRD1, ANKRD31, ANKRD45, ANKRD54, ANKRD9, ANO3, ANO6, ANO8, ANP32B, ANXA1, AOC2, AP1S3, AP5Z1, APAF1, APC, APEH, APLF, APLP1, APOA1, APOA5, APOB, APOBEC2, APOE, APOM, APP, APPL1, APRT, AQP11, AQP7, AQR, AR, ARAP2, ARCN1, ARF6, ARFGAP3, ARFIP1, ARG1, ARHGAP28, ARHGAP29, ARHGAP45, ARHGAP8, ARHGDIB, ARHGEF12, ARID5A, ARID5B, ARMC10, ARNT, ARPC1A, ARPP19, ARSA, ARX, ASAH1, ASAH2, ASB2, ASH2L, ASPN, ASZ1, ATF2, ATF4, ATG14, ATG5, ATOH7, ATP1A2, ATP1A3, ATP2A1, ATP2B1, ATP4A, ATP5F1C, ATP6V0B, ATP6V0E1, ATP6V1B1, ATP7A, ATP8B1, ATP8B4, ATXN1, AVPR1A, AXIN1, AXL, AZGP1, B2M, B3GALNT2, B3GALT2, B3GNT3, B3GNT4, B3GNT5, B3GNT7, B4GAT1, BAD, BAG4, BAIAP3, BAK1, BAP1, BAZ2A, BBS5, BCAP29, BCAR1, BCL7C, BCOR, BECN1, BHMT, BIRC2, BIRC3, BIRC5, BLK, BLM, BLOC1S5, BMP2, BMP4, BMP6, BMP7, BMPR1A, BMPR2, BORA, BORCS7, BRCA1, BRD4, BSG, BSN, BTC, BTG3, BTK, BTNL3, BTRC, BUB1B-PAK6, BUB3, C1QBP, C1QTNF3, C2CD3, C2CD4A, C3, C4B, C5AR1, C7, C9orf72, CAB39, CABLES1, CACNA2D1, CACNB2, CACNG4, CALB1, CALCOCO1, CALM1, CALM2, CALM3, CAMK1, CAPN12, CAPN6, CAPZA2, CARD11, CARD9, CARM1, CATSPER3, CATSPERE, CATSPERZ, CAV2, CBL, CCDC22, CCDC38, CCDC78, CCL14, CCL15, CCL16, CCL17, CCL19, CCL24, CCL3, CCN4, CCN5, CCNB2, CCNB3, CCND3, CCNI, CCNI2, CCNJL, CCP110, CCR1, CCR2, CCR6, CCT4, CCT8, CD207, CD244, CD27, CD276, CD28, CD55, CD59, CD74, CD81, CDC14A, CDC20, CDC25A, CDC42EP5, CDC45, CDC5L, CDC6, CDC7, CDK1, CDK19, CDK5, CDK5RAP2, CDK5RAP3, CDKN2A, CEACAM1, CEBPD, CELF1, CELF3, CELSR2, CEMIP, CENPF, CENPN, CEP104, CEP128, CER1, CERS1, CES1, CETN3, CFAP206, CFAP70, CHD8, CHI3L1, CHML, CHMP3, CHMP7, CHN1, CHRM5, CHRNA2, CHRNA3, CHST10, CIDEA, CIMAP3, CLASP1, CLASP2, CLC, CLCF1, CLCN3, CLCN6, CLDN19, CLDN6, CLN6, CLNK, CLOCK, CLSTN1, CLSTN3, CLTC, CLTCL1, CLTRN, CLU, CMKLR2, CNGA2, CNIH2, CNKSR2, CNN1, CNOT11, CNOT7, CNR1, CNR2, CNTFR, CNTN1, COBL, COBLL1, COL18A1, COL27A1, COL3A1, COL4A3, COL5A2, COL6A6, COPS5, COPS8, COQ3, CORO1A, COTL1, COX4I1, COX7A1, COX8A, CPAP, CPNE4, CPO, CPSF2, CPT2, CREB3, CRH, CRHR1, CRHR2, CRK, CRTC2, CRYAB, CRYZ, CSF1, CSGALNACT2, CSK, CSNK1A1, CSNK1A1L, CSNK1E, CSNK2B, CSPG4, CSRP3, CTBP2, CTC1, CTDP1, CTLA4, CTNNA1, CTNNA2, CTNNA3, CTNNB1, CTNNBIP1, CTNND1, CTSZ, CUX1, CWF19L2, CXADR, CXCL12, CXCL8, CXCR4, CXXC1, CYB5A, CYCS, CYLD, CYP11B1, CYP17A1, CYP1A2, CYP1B1, CYP26C1, CYP2S1, CYP2W1, CYP7A1, CYP8B1, CYRIB, DAB2IP, DAG1, DAPK1, DAPK2, DAPK3, DARS2, DAXX, DBF4, DBN1, DBNL, DCAF13, DCDC2, DCN, DCP1B, DCT, DCTD, DCTN1, DDB2, DDC, DDIT3, DDX1, DDX11, DDX39B, DDX3X, DDX5, DEFA3, DEFA5, DEFB110, DEGS1, DEGS2, DEK, DENND1B, DENND5B, DERA, DFFA, DGAT2, DGAT2L6, DGKQ, DHCR7, DHRS2, DHRS3, DHRS7B, DHX33, DICER1, DIO3, DKK3, DLG1, DLG4, DLG5, DMRT3, DMTN, DNAAF1, DNAAF4, DNAJB13, DNAJB2, DNAJC15, DNAJC30, DNASE1, DND1, DNM2, DNM3, DOCK1, DOCK3, DPCD, DPF1, DPM2, DPYSL2, DRAXIN, DRD2, DRD4, DRG1, DSCAML1, DSG2, DTNBP1, DUSP1, DUSP19, DUSP4, DUSP6, DVL1, DVL3, DYNC1H1, DYNC1I1, DYNC1LI1, DYNLL1, DYSF, DZIP1L, E2F6, E4F1, ECE2, ECHS1, EDA, EDEM3, EDN1, EDN2, EEF1A1, EFEMP2, EFNA2, EGR2, EHMT1, EIF2AK2, EIF2AK4, EIF3A, EIF3B, EIF4A2, EIF4E1B, EIF5A2, EIF6, ELF3, ELMO3, ELN, ELOF1, ELOVL3, ELOVL5, EMC4, EMILIN1, EML2, EMX1, ENDOV, ENO1, ENO2, ENO3, EP400, EPB41L2, EPGN, EPHA3, EPHA4, EPHB2, EPHX2, EPO, EPOR, EPRS1, EPS8, ERCC1, ERCC2, ERCC6L2, ERFE, ETV5, EXO1, EXOC3, EXOC6B, EXOC8, EXOSC3, EXOSC8, EXPH5, EXT1, EYA3, EZR, F11, F13A1, F2, F2R, F2RL1, FABP1, FANCD2, FAP, FASLG, FASN, FBL, FBLN2, FBN1, FBXL15, FBXL3, FCGR1A, FCGR2B, FCN1, FDX1, FER, FERMT1, FES, FFAR1, FFAR3, FGA, FGB, FGD2, FGF19, FGF2, FGF23, FGF7, FGF8, FGF9, FGFBP3, FGFR1, FGFR2, FGFR4, FGL1, FGR, FKBP1A, FLT3, FLT4, FLVCR1, FMN2, FMR1, FN1, FNBP1L, FOLR1, FOS, FOXA1, FOXC2, FOXK2, FOXO3, FOXP1, FOXP3, FRZB, FSD2, FUS, FUT3, FUT7, FXN, FYN, FZD10, FZD3, FZR1, G6PC3, G6PD, GAB1, GABARAP, GABBR1, GABRA4, GABRA6, GABRB1, GABRG3, GAD1, GADD45A, GAL3ST3, GALM, GALP, GARS1, GAS1, GAS2L2, GATA1, GATA3, GATA6, GBA1, GBP7, GCG, GCLC, GCNT2, GDF6, GDF7, GDNF, GFAP, GFRA3, GH1, GHRL, GIT1, GIT2, GJB3, GLB1, GLI1, GLI2, GLI3, GNA15, GNAI1, GNAI2, GNAI3, GNB5, GNRH1, GNS, GOLGA8T, GORASP2, GOT1, GPI, GPR18, GPR27, GPR62, GPR65, GPRASP3, GPX1, GREM1, GRIN2A, GRIN2B, GRIN3A, GRIP1, GRK2, GRK3, GRK6, GRK7, GRM5, GRP, GSDMD, GSK3B, GSR, GSTA1, GSTM1, GSTT1, GSTT4, GTF2H2C, GTF2H5, GUCA1A, GUCA1ANB-GUCA1A, GUCY1A1, GYS1, H1-3, H2AB2, H2AC18, H2AC7, H2AC8, H2AX, H2BC15, H2BC17, H2BC21, H2BC3, H2BC9, H3C1, H3C13, H3C15, H3C2, H3C3, H3C4, H3C6, H3C7, H4C13, H4C14, H4C15, H4C2, H4C5, H4C6, H4C9, HACL2, HADHA, HAGH, HAMP, HAND1, HAPLN4, HAUS2, HAUS4, HAVCR2, HBQ1, HBS1L, HCLS1, HCN1, HCRT, HDAC10, HDAC2, HDGF, HEATR3, HEATR5B, HELLS, HERPUD2, HEXA, HEXIM1, HEY2, HFE, HFM1, HGF, HIP1R, HK3, HLA-DOA, HLA-DRA, HLA-DRB1, HLA-DRB3, HLA-E, HLA-F, HLA-G, HMGB1, HMGCL, HMGCS2, HMX3, HNF4G, HNRNPDL, HNRNPR, HOMER1, HOXA10, HOXA13, HOXC4, HOXD8, HRAS, HRG, HRNR, HS3ST2, HSD17B10, HSP90AB1, HSPA14, HSPA1A, HSPA5, HSPA8, HSPB1, HSPBP1, HSPD1, HTR2A, HTR2B, HTR2C, HTR3E, HYAL2, HYAL3, IARS2, ICA1, ICAM1, ICOS, ID3, IDO1, IDS, IFI6, IFNA14, IFNA17, IFNB1, IFNG, IFT122, IFT140, IFT20, IFT52, IFT54, IGF1, IGF1R, IGF2, IGFBP5, IGFBP6, IHH, IK, IL10, IL10RB, IL12A, IL12B, IL12RB1, IL13, IL16, IL17A, IL18R1, IL1A, IL1B, IL1R1, IL1RAP, IL2, IL20, IL2RA, IL4, IL4I1, IL4R, IL5, IL6, IL6R, IL7, IL7R, ILDR2, ILK, ILKAP, IMMT, IMPACT, IMPDH1, INA, INCENP, ING5, INHBB, INO80D, INPP5F, INSR, INTS7, INVS, IP6K2, IPO7, IQCE, IQUB, IRAK4, IRF1, IRF2BP2, ISCU, ISYNA1, ITGA4, ITGA7, ITGA8, ITGAV, ITGB1, ITGB3, ITGB7, ITK, ITM2B, ITPKB, ITPR2, IWS1, JAG1, JAK1, JAK2, JAK3, JAM2, JUNB, JUP, KANK2, KANK3, KANSL3, KAT2A, KAT5, KBTBD7, KCNA5, KCNC1, KCNC4, KCND2, KCNE2, KCNE4, KCNF1, KCNH8, KCNJ10, KCNJ14, KCNJ3, KCNJ8, KCNJ9, KCNK1, KCNK16, KCNMA1, KCNMB3, KCNN3, KCNQ1, KCNV2, KCTD7, KDM4C, KDM4E, KHDRBS1, KHSRP, KIAA1210, KIDINS220, KIF12, KIF18B, KIF1B, KIF20B, KIF2C, KIF9, KIR2DL4, KIT, KITLG, KLC2, KLF4, KLF7, KLHDC10, KLHL2, KLHL40, KLK5, KLRC1, KMO, KRAS, KRT1, KRT73, KRT77, KRTAP19-1, KRTAP20-2, KRTAP4-4, LAG3, LAMA2, LARGE1, LARP4, LCE1E, LCN1, LEO1, LEP, LEPR, LGALS13, LGALS9, LGI1, LGR4, LGR6, LHX2, LIG1, LILRB1, LILRB3, LILRB4, LIMA1, LIMD1, LIPC, LLGL2, LMOD2, LOX, LPAR1, LPCAT2, LPIN1, LRCH1, LRFN2, LRFN3, LRIG2, LRP4, LRP5, LRP6, LRRC30, LRRC52, LRRK2, LTB, LTBP2, LTC4S, LTF, LUZP1, LY6H, LYVE1, LZTS3, MAD1L1, MAK, MAL2, MALSU1, MAN1B1, MAP10, MAP1LC3A, MAP1LC3B, MAP2K1, MAP3K10, MAP3K2, MAP3K4, MAP3K5, MAP3K7, MAPK1, MAPK13, MAPK14, MAPK3, MAPK4, MAPK8IP2, MAPRE3, MAPT, MARCHF8, MARCKS, MARK2, MBL2, MCHR2, MCM3, MCM7, MCOLN3, MDM2, MEAF6, MECOM, MECP2, MED27, MED28, MEF2C, MEIG1, MEN1, MET, METTL21C, METTL3, METTL5, MFAP2, MFHAS1, MFSD12, MGARP, MICALL2, MICU2, MIER3, MINDY2, MINDY3, MINDY4B, MINK1, MKRN1, MKS1, MLH1, MLNR, MLST8, MLXIPL, MME, MMP14, MMP2, MMP8, MMP9, MMS19, MN1, MND1, MNS1, MOGAT2, MORF4L1, MORF4L2, MPO, MRPL13, MRPL14, MRPL17, MRPL19, MRPL52, MRPS10, MRPS17, MS4A1, MSL2, MSTN, MT-ATP8, MT-CO2, MT1F, MTA1, MTA2, MTCH1, MTERF4, MTG2, MTHFD1, MTOR, MTPN, MTX3, MXRA8, MYB, MYBBP1A, MYF5, MYH3, MYH7, MYL10, MYL3, MYO10, MYO1C, MYO3B, MYO5B, MYO7A, MYOC, MYOZ1, MYOZ2, N4BP1, NAB2, NAP1L2, NAPRT, NBR1, NCALD, NCAPH, NCCRP1, NCF2, NCK2, NCKAP1, NCKAP1L, NCKIPSD, NCOA1, NCOA5, NCSTN, NDFIP2, NDUFA1, NDUFA10, NDUFA13, NDUFAF1, NDUFB5, NDUFB9, NDUFS2, NDUFS8, NECTIN3, NEDD4, NEK10, NETO2, NEURL1, NF1, NF2, NFAT5, NFILZ, NFKB1, NFKBIA, NFRKB, NFYA, NHS, NIPBL, NKX2-3, NKX3-1, NLGN2, NLRP1, NLRP10, NLRP2, NLRP5, NLRP7, NLRX1, NMBR, NNAT, NOD2, NOL3, NOP10, NOS1, NOS1AP, NOTCH1, NOTO, NOX4, NPAT, NPR2, NPRL3, NR0B2, NR1H4, NR3C1, NR3C2, NR4A2, NR5A1, NRAS, NRCAM, NRG1, NRM, NRP1, NSDHL, NSFL1C, NSG1, NSMCE1, NSMCE2, NTRK1, NTRK3, NUCKS1, NUDT12, NUMA1, NUP153, NUP210L, NUP62, NUP88, NUP98, NUPR1, NUS1, OAZ2, OGDH, OIP5, OLFM3, OPHN1, OPRK1, OPRM1, OR10J5, OR13C8, OR1I1, OR2A7, OR2M5, OR4S2, OR51E2, OR52E2, OR56B1, OR56B4, OR6B3, OR7C2, OR8K3, OR9I1, OS9, OSR1, OTULIN, OXSR1, OXT, P2RX2, P2RY4, P2RY6, P3H2, P3H3, PA2G4, PACSIN2, PADI4, PAFAH1B1, PAK2, PAK3, PAK6, PALM, PAN3, PAPSS2, PARK7, PARN, PAX6, PBX2, PCCA, PCDH11X, PCDHGA10, PCNA, PCSK6, PDE4D, PDE6A, PDE6B, PDGFA, PDHB, PER2, PEX19, PFKFB4, PFN1, PFN4, PGLYRP2, PGLYRP3, PGM2, PGRMC1, PHC2, PHF2, PHPT1, PI4K2A, PIBF1, PIDD1, PIF1, PIGP, PIGY, PIK3C2A, PIK3C3, PIK3CA, PIK3CB, PIK3CD, PIK3R1, PIK3R2, PIK3R3, PINK1, PIP4K2A, PIP5KL1, PIR, PKD2, PKHD1, PKIG, PKLR, PKP2, PLA2G2A, PLA2G2F, PLA2G4A, PLA2G6, PLA2G7, PLA2R1, PLAA, PLAT, PLAUR, PLCB2, PLCH1, PLCZ1, PLD1, PLD2, PLEK, PLEK2, PLEKHG3, PLEKHM1, PLPP1, PLSCR1, PLXND1, PML, PMPCB, PNKP, PNLIPRP2, PNO1, PNP, PNPLA1, PNPT1, POGZ, POLG2, POLQ, POLR2F, POLR3A, POLR3F, POLR3G, POM121, POP4, POPDC1, POSTN, POU4F2, PPARA, PPARD, PPARG, PPIA, PPID, PPM1B, PPM1E, PPP1R13L, PPP1R15A, PPP1R35, PPP2CB, PPP2R1A, PPP3CA, PPP3R1, PPP6R3, PRAG1, PRDM4, PRDX4, PREX1, PRKAA1, PRKAA2, PRKACA, PRKAG3, PRKAR2B, PRKCB, PRKCD, PRKCE, PRKCI, PRKCZ, PRKD1, PRKN, PRMT1, PRMT2, PRMT7, PRNP, PROCA1, PRODH2, PROM1, PROX1, PRPF3, PRPH2, PRRT2, PRSS48, PSMA1, PSMA2, PSMA5, PSMA6, PSMB10, PSMB2, PSMB6, PSMB7, PSMD1, PSMD12, PSMD13, PSMD2, PSMD3, PSMD4, PSMD6, PSMD7, PSME2, PSME3, PSME4, PTCD3, PTCH1, PTCH2, PTEN, PTGER1, PTGES, PTGS1, PTGS2, PTH, PTH1R, PTK2B, PTN, PTPN7, PTPRC, PTPRJ, PTTG2, PUM2, PWP1, PWWP2B, PXDNL, PYCARD, PYGO1, R3HDML, RAB10, RAB11FIP3, RAB18, RAB22A, RAB27A, RAB34, RAB3GAP2, RAB5A, RAB7A, RAB8A, RABGEF1, RAC1, RAC2, RAC3, RAD18, RAD21, RAD23A, RAF1, RALA, RANGRF, RAP1A, RAP1B, RAP2A, RASA2, RASAL1, RASGRP1, RASIP1, RASL10B, RASSF5, RASSF7, RB1, RBFOX3, RBM10, RBM4, RBM47, RBMXL1, RBP4, RCL1, RDH10, RDH14, REEP4, REEP6, REL, RET, RETREG3, RFPL2, RFWD3, RFX6, RGCC, RGL2, RGS13, RGS2, RHEX, RHO, RHOA, RHOQ, RICTOR, RIGI, RIMBP3C, RIMS1, RING1, RINT1, RIT2, RMDN1, RNASE1, RNASE6, RNASEH2B, RNF10, RNF112, RNF14, RNF217, RNF34, RNF8, RNMT, ROCK1, ROCK2, ROR2, RORA, RPA1, RPA2, RPA3, RPGRIP1, RPL21, RPL23, RPL29, RPL4, RPL41, RPLP2, RPS15A, RPS19BP1, RPS25, RPS26, RPS27A, RPS3, RPS3A, RPS6, RPS6KA1, RPS6KB1, RPS9, RPUSD3, RRAD, RRAS2, RREB1, RRM2, RRP12, RTEL1, RTN4, RTN4RL1, RTP5, RUBCN, RUNX2, RYR2, S100A10, SAA1, SAG, SALL4, SAMD9, SAMHD1, SAPCD2, SAV1, SCD, SCN11A, SCN3B, SCN5A, SCN9A, SCO1, SCP2, SCX, SDC1, SDC3, SDHC, SDK1, SDS, SEC13, SEC22B, SEC23IP, SEC24A, SEC24D, SEL1L, SELENON, SELL, SEM1, SEMA5B, SEPHS1, SEPTIN12, SEPTIN2, SEPTIN6, SEPTIN7, SEPTIN8, SERPINA9, SERPINB1, SERPINB4, SERPINE1, SERPINE2, SETX, SF3B3, SF3B6, SFI1, SFMBT1, SFN, SFPQ, SFRP1, SFXN1, SGO1, SGO2, SH3BP1, SH3GLB1, SH3RF3, SHANK3, SHC1, SHISA5, SHISA6, SHROOM3, SIGIRR, SIGLEC10, SIN3A, SIRPA, SIRT1, SIX1, SKA3, SKI, SKIL, SLAMF6, SLC12A1, SLC16A13, SLC16A8, SLC17A1, SLC1A4, SLC24A1, SLC25A1, SLC25A12, SLC25A25, SLC25A26, SLC25A3, SLC25A30, SLC25A40, SLC26A11, SLC27A1, SLC27A4, SLC28A3, SLC2A1, SLC2A10, SLC2A6, SLC2A8, SLC30A2, SLC37A2, SLC38A3, SLC39A3, SLC39A5, SLC41A1, SLC45A3, SLC4A10, SLC4A4, SLC51A, SLC5A6, SLC5A8, SLC6A15, SLC6A18, SLC6A19, SLC6A20, SLC6A7, SLC7A14, SLC7A5, SLC8A1, SLC9A1, SLC9A9, SLC9B2, SLCO1A2, SLIT1, SLIT2, SLIT3, SLU7, SMAD4, SMAD7, SMARCA2, SMARCB1, SMARCC1, SMARCD1, SMARCD3, SMC5, SMCP, SMNDC1, SMO, SMURF1, SMURF2, SMYD3, SNAI1, SNAP29, SNCA, SNRPD2, SNRPD3, SNTB1, SNX9, SOCS3, SOD1, SOX4, SOX8, SOX9, SPAG17, SPAG5, SPAG9, SPAST, SPC25, SPEN, SPG7, SPHK1, SPHK2, SPINK7, SPTA1, SPTLC1, SPX, SQSTM1, SRC, SRCAP, SRD5A1, SRF, SRGAP2, SRP72, SRSF1, SST, SSTR1, SSTR2, SSTR3, SSX2IP, ST3GAL3, ST8SIA3, STAC, STAMBP, STARD13, STARD5, STARD8, STARD9, STAT2, STIMATE, STK11, STK38, STK39, STK4, STMN2, STOML3, STRN, STT3B, STX11, STX1B, STX4, SUCLG2, SUCNR1, SUDS3, SUFU, SULF1, SULT1A3, SUMO1, SUN2, SUPT20H, SUPT3H, SURF1, SUZ12, SYK, SYNDIG1, SYT11, SYT7, SYTL4, TAAR1, TAB1, TAB2, TACR1, TAF1, TAF10, TAF11L2, TAF4, TAF9B, TANGO2, TAOK2, TAP2, TAPBP, TAPT1, TARDBP, TARM1, TBC1D15, TBK1, TBX1, TBX2, TBX20, TBX5, TCF7L1, TCF7L2, TCN2, TCTA, TDO2, TDP2, TDRD10, TDRD9, TDRKH, TEAD4, TENT2, TENT5B, TERF2IP, TEX15, TF, TFAP2B, TFF3, TFRC, TGFB1, TGFBR1, TGFBR2, TGFBR3, TGS1, TH, THUMPD1, TIA1, TIGAR, TIMELESS, TIMM10, TIMP1, TIPARP, TIPE3, TIPIN, TIRAP, TLE5, TLR3, TLR4, TMC1, TMC2, TMED4, TMEM126A, TMEM176B, TMEM9, TMEM98, TMIGD2, TMOD1, TMPRSS12, TMSB4X, TMTC3, TNF, TNFRSF25, TNIK, TNIP1, TNKS2, TNNT2, TNS2, TP53, TPGS1, TPT1, TRADD, TRAPPC11, TRAPPC6A, TREX1, TRHR, TRIM21, TRIM26, TRIM33, TRIM39, TRIM62, TRIM64, TRIM65, TRIM71, TRIM9, TRMT10C, TRMT1L, TRMT9B, TRPM4, TRPV1, TRPV2, TRPV4, TSC2, TSPAN14, TSPYL2, TTBK2, TTC21B, TTL, TTLL3, TTYH2, TUB, TUBA3D, TUBA4A, TUBB2B, TUBB4B, TUBGCP6, TWF2, TWIST1, TXK, TXNDC17, TXNDC2, TXNRD1, TYR, TYROBP, UBA52, UBASH3B, UBE2J2, UBE2K, UBE2M, UBE2N, UBE2T, UBE2W, UBE4A, UBL4B, UBR4, UBXN1, UCHL1, UCHL5, UCN, UGGT2, UGT1A5, UGT1A8, UGT1A9, UIMC1, ULBP3, ULK2, ULK3, UMOD, UNC13A, UNC5D, UPF3A, UPP1, URI1, USH2A, USP14, USP19, USP20, USP21, UTP25, UVRAG, VAMP2, VAMP3, VAMP7, VASP, VAV3, VCP, VGF, VILL, VIPAS39, VKORC1, VLDLR, VMA22, VPS13D, VPS35, VPS37C, VPS4A, VPS4B, VPS50, VPS54, VRK2, VSTM4, VTA1, WASHC2A, WDFY4, WDTC1, WFIKKN2, WHAMM, WIF1, WIPF1, WIPF2, WNK1, WNK4, WNT1, WNT11, WNT16, WNT2, WNT3, WNT3A, WNT5A, WNT5B, WNT8A, WNT8B, WRAP53, WTAP, XBP1, XRCC1, XRCC4, XRN1, XYLT1, YBX2, YES1, ZACN, ZAP70, ZBTB16, ZBTB17, ZBTB7A, ZBTB7B, ZDHHC8, ZFYVE9, ZIC3, ZIM2, ZIM3, ZMYND11, ZNF205, ZNF266, ZNF277, ZNF318, ZNF593, ZNF655, ZNF675, ZNF827, ZNRF2, ZP3, ZSWIM7, ZW10, ZYX

Column: mmc5.xlsx-h_all_v2022_1_Hs_symbols-Unnamed_91
Genes (1959): A2M, AACS, AARS1, ABCA1, ABCA2, ABCB1, ABCB8, ABCC5, ABCD1, ABCG4, ABHD12, ABHD17B, ABHD5, ABL1, ABLIM2, ACAA1, ACACB, ACAN, ACD, ACE2, ACHE, ACKR2, ACOT7, ACOX1, ACOX3, ACP5, ACSL3, ACSL4, ACTN3, ACTN4, ACVR1C, ACVR2B, ACY1, ADAM17, ADAM23, ADAMTS1, ADAMTS8, ADCY1, ADCY2, ADCY3, ADD3, ADGRA2, ADGRG6, ADH1A, ADIPOQ, ADISSP, ADNP, ADORA2A, ADORA2B, ADRA1A, ADRA1D, ADRA2A, AFDN, AFMID, AGAP2, AGER, AGMO, AGT, AGTR1, AHCYL1, AIFM1, AIFM2, AIMP1, AK7, AKAP12, AKAP13, AKAP3, AKIRIN1, AKR1B10, AKT1, AKT1S1, ALB, ALCAM, ALDH4A1, ALDH8A1, ALK, ALKBH1, ALMS1, ALOX15, ALS2CL, AMBRA1, AMER3, ANAPC15, ANAPC16, ANAPC2, ANAPC5, ANG, ANK3, ANO3, ANXA1, ANXA2, ANXA3, AOC3, AP1G1, AP2A1, AP2A2, AP2M1, APAF1, APC, APEX1, APLN, APLNR, APOA1, APOBEC3H, APOE, APP, APPL1, AQP2, AQP3, AQP9, ARAP1, ARF1, ARF6, ARG1, ARHGAP24, ARHGAP42, ARHGAP44, ARHGEF15, ARHGEF18, ARHGEF5, ARHGEF6, ARHGEF7, ARID5A, ARL5A, ARL8B, ARMC10, ARMCX3, ARPC1A, ARRB1, ART1, ARX, ASCC3, ASIC4, ASIP, ASPA, ASS1, ASTL, ASXL1, ATAD5, ATG13, ATG14, ATG16L2, ATG2A, ATG5, ATG7, ATG9A, ATM, ATMIN, ATP11A, ATP11C, ATP12A, ATP1A1, ATP1B1, ATP2B1, ATP4B, ATP5F1D, ATP6V0A1, ATP6V0B, ATP6V0E2, ATP6V1B2, ATP6V1E2, ATR, ATXN2, AURKA, AVP, AXIN1, AXIN2, B3GALT1, B3GAT3, B4GALT6, BAAT, BABAM2, BACE2, BAIAP2L2, BAMBI, BAX, BAZ1A, BBC3, BCL10, BCL11A, BCL2, BCL7B, BCL7C, BDKRB1, BDNF, BFAR, BGLAP, BIRC2, BLM, BMP2, BMP4, BMP7, BMPER, BMPR1A, BMPR1B, BMPR2, BOLA2B, BORCS5, BRAF, BRCA1, BRD2, BRD8, BRINP1, BRIP1, BRSK2, BST1, BTC, BTK, BTN3A2, BUB3, C10orf71, C10orf90, C14orf39, C1QBP, C1QTNF1, C1QTNF12, C1QTNF4, C3, C5AR1, C5AR2, CABP2, CACNB2, CACNB4, CACUL1, CALCA, CALM1, CAMK2D, CAMK2G, CAMSAP3, CAPG, CAPN2, CAPNS1, CAPZB, CARD16, CARD18, CARD8, CARMIL2, CASP3, CASQ1, CATIP, CATSPERD, CAV1, CBY1, CCDC78, CCDC85B, CCDC88C, CCL11, CCL15, CCL16, CCL17, CCL18, CCL19, CCL21, CCL25, CCN2, CCN3, CCNA2, CCNI, CCNP, CCNYL1, CCP110, CCR2, CCR7, CCR8, CCRL2, CCT2, CCT5, CD109, CD14, CD200, CD27, CD33, CD36, CD40LG, CD44, CD46, CD55, CD86, CDC14B, CDC16, CDC20, CDC26, CDC42, CDC42EP1, CDC6, CDC73, CDCA8, CDH20, CDH23, CDH24, CDHR1, CDHR3, CDHR5, CDK16, CDK4, CDK6, CDKN2A, CDS1, CDT1, CEACAM1, CEP126, CEP152, CEP192, CEP290, CFAP221, CFAP73, CFD, CFH, CFL1, CFLAR, CGA, CGAS, CGNL1, CHCHD2, CHEK1, CHFR, CHI3L1, CHMP2A, CHMP2B, CHMP4C, CHMP5, CHMP7, CHP1, CHPF2, CHRD, CHRM1, CHRNA3, CHRNA7, CHRNB4, CHRNE, CHTOP, CIB1, CIDEA, CIZ1, CLCN1, CLCN3, CLCN4, CLCN7, CLCNKB, CLDN19, CLDN22, CLDN3, CLDN5, CLDN9, CLEC12B, CLEC4D, CLEC4G, CLEC5A, CLIC4, CLN3, CLN8, CLPTM1, CLRN1, CLTB, CLTCL1, CLU, CNGA1, CNGA3, CNIH4, CNMD, CNN1, CNN2, CNN3, CNOT9, CNR1, CNTF, CNTN4, COL11A1, COL1A1, COL28A1, COL2A1, COL4A2, COL4A6, COL5A3, COL6A1, COL6A2, COLQ, COPA, COPS5, COPZ1, CORO1A, CORO1C, COX4I1, COX5B, COX6A1, COX7A1, COX7A2L, CPE, CPEB1, CPLX3, CPLX4, CPS1, CPTP, CRABP2, CRB2, CREB1, CREB3L2, CREB3L3, CREBBP, CRHBP, CRHR2, CRKL, CROT, CRTAM, CRYAB, CRYL1, CSF1, CSF2, CSNK1D, CTC1, CTDNEP1, CTNNA2, CTNNB1, CTNNBIP1, CTNS, CTSC, CTSF, CTSG, CTSS, CTTN, CTU1, CTU2, CUBN, CUL2, CXCL10, CXCL8, CXCL9, CXCR2, CXCR6, CXXC5, CYP11B2, CYP19A1, CYP26B1, CYP27A1, CYP2A6, CYP2R1, CYP3A4, CYP46A1, CYP4F8, CYP8B1, CYRIB, CYSLTR2, CYTH3, DAB1, DAB2, DAB2IP, DAPK1, DAPK3, DAXX, DAZ3, DBF4, DCC, DCDC2, DCP2, DCTN2, DCTN4, DCUN1D3, DDIT3, DDX1, DDX10, DDX24, DDX3X, DDX5, DDX6, DEDD2, DEFA6, DEFB112, DEFB116, DEFB136, DENND1A, DGKG, DHDH, DHX33, DHX36, DIAPH3, DIS3L2, DISC1, DISP3, DKK1, DKK4, DLAT, DLG5, DLGAP5, DLL1, DMPK, DMTN, DNAAF4, DNAJA1, DNAJB2, DNAJC21, DNAL4, DNASE1L1, DNM2, DNMT1, DOC2B, DOCK2, DPM3, DPP4, DQX1, DR1, DRAP1, DRC1, DRD2, DRD3, DRD4, DROSHA, DTL, DUOXA1, DUSP5, DVL1, DYNC1I2, DYNC1LI2, DYNLL1, DYSF, E2F1, E2F4, E2F8, EAF1, ECE1, ECT2, EDEM3, EDN1, EDN2, EDNRA, EEF1A2, EEF2K, EFCAB7, EFHC1, EFNA2, EFNA3, EFNA4, EFTUD2, EGFR, EGLN1, EGLN2, EHMT1, EIF1B, EIF2B4, EIF2S3, EIF2S3B, EIF3A, EIF3B, EIF3C, EIF4A3, EIF4B, EIF4G1, ELK1, ELN, ELP2, EMILIN1, ENG, ENO3, ENSA, ENTPD6, ENTR1, EP300, EPB41L5, EPC2, EPHA1, EPHA2, EPHA4, EPHB1, EPHB2, EPHB3, EPN2, ERBB2, ERBB4, ERC1, ERCC2, ERCC8, EREG, ERMP1, ERN1, ESCO2, ESR1, ETFDH, ETV6, EVI5L, EXD2, EXOSC2, EXOSC5, EXOSC6, EXT1, EYA1, EZH1, F13B, F2R, F2RL3, FABP2, FAM111A, FAM162A, FANCA, FANCE, FASN, FBLN1, FBN1, FBXL6, FBXO28, FBXO7, FBXW7, FCAMR, FCGR2B, FCGR3B, FCN2, FDXR, FEN1, FER, FES, FFAR4, FGA, FGB, FGD1, FGF10, FGF2, FGF4, FGF8, FGFR2, FGL2, FGR, FKBP1B, FLII, FLNA, FLOT2, FN1, FOLR2, FOLR3, FOSB, FOXF1, FOXP3, FRAT2, FREM2, FSTL1, FTHL17, FUOM, FUT4, FYN, FZD10, FZD4, FZD5, G6PD, GABARAP, GABBR1, GABRA5, GABRB1, GABRP, GADD45A, GALNT13, GALNT8, GART, GAS6, GATA2, GATA4, GBA1, GCGR, GCN1, GCNT3, GDAP1, GDF2, GDF7, GEN1, GFPT1, GGA1, GGCT, GGT7, GHRHR, GINS3, GIPC1, GJC2, GLE1, GLI2, GLIPR1L1, GLYATL3, GNA11, GNAQ, GNB1, GNG10, GNG2, GNG5, GNRHR, GOLGA8K, GOLPH3L, GORAB, GOSR2, GPC3, GPER1, GPLD1, GPR12, GPRASP3, GRB2, GREB1L, GRHL2, GRIA1, GRIN1, GRIN2B, GRIN3B, GRK1, GRK3, GRM5, GSAP, GSDME, GSK3A, GSK3B, GSTM2, GSTO1, GSTT2, GSTZ1, GTF2B, GUCA1B, GUSB, GYPA, GYS2, H1-1, H2AB1, H2AB3, H2AC18, H2AC19, H2AC4, H2AC6, H2AC7, H2AX, H2BC1, H2BC13, H2BC14, H2BC15, H2BC17, H2BC21, H2BC5, H2BK1, H3-3A, H3C1, H3C10, H3C11, H3C13, H3C3, H3C6, H4C12, H4C13, H4C14, H4C15, H4C4, H4C5, H4C9, HACL1, HADHA, HADHB, HAND2, HAP1, HAPLN3, HASPIN, HAUS3, HBB, HBZ, HCN1, HCN3, HDAC9, HELLS, HEMGN, HEMK2, HEXB, HFE, HGF, HIC1, HIF1A, HIPK1, HIPK2, HLA-DOB, HLA-DRB1, HLA-DRB3, HLA-DRB4, HLA-F, HLA-G, HMCES, HMGB2, HMGCL, HNF4A, HNMT, HNRNPA1L2, HNRNPU, HORMAD1, HOXA11, HOXC10, HOXD3, HOXD9, HPS1, HPS4, HPS6, HPSE2, HRAS, HS3ST1, HSPA14, HSPA1B, HSPA8, HSPB1, HSPE1, HSPG2, HTATIP2, HTR1B, HTR2A, HTR2B, HTR2C, HTR3B, HTR3C, HTR5A, HTRA2, HTT, HUS1, HVCN1, HYAL1, ID2, ID4, IDUA, IFNAR2, IFNB1, IFNG, IFNGR1, IFT172, IFT20, IFT52, IFT80, IGF1R, IGF2, IKBKB, IL10, IL12B, IL13, IL15, IL16, IL17F, IL17RA, IL17RC, IL1A, IL1B, IL1R1, IL1R2, IL1RAP, IL2, IL22, IL2RA, IL31RA, IL4, IL6, IL6ST, IL7, ILDR1, ILK, IMPA1, IMPDH2, INCENP, INHA, INHBB, INO80C, INPP5K, INS, INSL3, INSRR, INTS13, IQGAP2, IRAK1, IREB2, IRF9, IRS2, ITGA3, ITGA5, ITGAV, ITGB1, ITGB1BP1, ITGB4, ITPA, ITPR3, ITPRIP, ITSN1, ITSN2, IWS1, JAK2, JDP2, JMJD6, JTB, JUN, JUND, KANK1, KAT2A, KAT5, KCNA1, KCNAB2, KCNC2, KCND1, KCND3, KCNE2, KCNE5, KCNG1, KCNH2, KCNJ5, KCNJ9, KCNK4, KCNN4, KCNQ1, KCNQ2, KDM1A, KDM4D, KDR, KEAP1, KIAA0319, KIF13A, KIF17, KIF18A, KIF19, KIF2A, KIF3B, KIF4A, KIF5C, KIF7, KIR2DL5A, KIT, KLF18, KLF4, KLF9, KLHL10, KLHL20, KLRC1, KLRD1, KMT5A, KNCN, KRT5, KRT75, KRT81, KRTAP21-1, KRTAP4-8, KRTAP5-9, KRTAP9-4, L1CAM, LAMTOR1, LAPTM5, LARGE1, LARP7, LAT, LBR, LBX1, LCE1F, LCMT2, LCP1, LCP2, LDB1, LDOC1, LEF1, LEP, LFNG, LGALS14, LGALS3BP, LGALS9, LGALS9B, LGI2, LGMN, LHFPL5, LHX9, LIF, LIFR, LIG3, LILRA2, LILRB1, LIPE, LLGL1, LMOD1, LOXL3, LPA, LPAR1, LPAR3, LPIN1, LRG1, LRP5, LRP8, LRR1, LRRC38, LRRC46, LRRC8A, LRRIQ4, LRRK2, LSM4, LSS, LTA4H, LTBP3, LTF, LUZP1, LY96, LYN, LYPD8, LYPLA2, LYZL1, MACF1, MACROH2A1, MAFG, MAGED2, MAGEL2, MAP1B, MAP1LC3B2, MAP2K1, MAP2K2, MAP2K3, MAP3K12, MAP3K20, MAP3K3, MAP4K1, MAPK11, MAPK7, MAPK8, MAPK8IP2, MAPK9, MAPKAP1, MAPKAPK2, MARK1, MARVELD2, MARVELD3, MAST2, MAVS, MBOAT7, MBTD1, MBTPS1, MC4R, MCIDAS, MCM2, MCM9, MCOLN2, MDK, MDN1, MEAF6, MECP2, MED11, MED24, MED30, MED31, MED7, MEF2C, MEF2D, MEGF8, MELTF, MERTK, MET, METTL3, MEX3D, MFGE8, MFNG, MGAT2, MGAT4A, MICALL2, MICB, MIER2, MIF, MITF, MKRN2, MLF1, MLIP, MLX, MLXIPL, MLYCD, MMGT1, MMP1, MMP9, MNAT1, MON1B, MOS, MPO, MRAP, MRAS, MROH2B, MRPL20, MRPS26, MSH2, MSN, MSTN, MT-ATP6, MT-CO2, MT-CYB, MT1G, MTFMT, MTHFD1, MTMR3, MTNR1B, MTOR, MTR, MUC13, MUC16, MUC20, MYC, MYCL, MYDGF, MYEF2, MYF6, MYH11, MYH6, MYH8, MYL4, MYL9, MYLK3, MYO1D, MYO6, MYOCD, MYOD1, N4BP1, NAA38, NAGA, NAGLU, NAGPA, NALF2, NAMPT, NAP1L1, NAPEPLD, NARS2, NCBP1, NCF1, NCF2, NCK1, NCK2, NCKAP1L, NCS1, NCSTN, NDC1, NDE1, NDEL1, NDST2, NDST3, NDUFA1, NDUFA2, NDUFAB1, NDUFAF6, NDUFB10, NDUFB6, NDUFS2, NDUFS3, NDUFV2, NECAB2, NEDD1, NEIL2, NEK6, NEK7, NELFE, NETO1, NEXMIF, NF1, NFKB1, NFKBIL1, NFKBIZ, NFYB, NGEF, NHP2, NIBAN2, NLGN1, NLGN4X, NLGN4Y, NLRP12, NLRP5, NLRP7, NMB, NME1, NME5, NMT1, NNMT, NOCT, NOD2, NOMO1, NOS2, NOS3, NOTCH3, NOX1, NOXA1, NPFFR1, NPPB, NPR1, NPTN, NR4A3, NR5A2, NRG1, NRG3, NRGN, NSL1, NSUN3, NTRK2, NTRK3, NUDC, NUDT15, NUDT16, NUDT7, NUMA1, NUP37, NUP62, NUP98, NXNL2, OCA2, OGDH, OGFOD1, OGT, OLFM4, OPHN1, OPRL1, OR10H4, OR13C3, OR14I1, OR2A1, OR2M3, OR4C6, OR52J3, OR5AR1, OR7C1, OR8J1, OR8U1, ORC3, ORMDL2, ORMDL3, OSBPL2, OSGEP, OSR2, OTP, OTUD4, OTUD5, OTX1, P2RX1, P2RY1, P2RY8, P3R3URF, PABIR1, PABPC1, PAFAH1B1, PAGR1, PAM, PAPOLA, PARK7, PARP1, PARP4, PATL1, PAX2, PAX6, PAX8, PAXX, PCBD1, PCBP1, PCCB, PCDHGA9, PCID2, PCK1, PCK2, PCNA, PCNT, PCSK9, PCYOX1, PCYT1A, PDCD1, PDCD10, PDE12, PDE3A, PDE4DIP, PDE5A, PDE6C, PDE6H, PDE7A, PDGFA, PDGFB, PDGFC, PDGFRB, PDK1, PDPK1, PDZD7, PELI2, PER2, PERP, PEX16, PEX5, PEX7, PFN2, PGAM4, PGLYRP3, PHACTR1, PHACTR4, PHAF1, PHB2, PHF19, PHKG2, PHLDB1, PHLDB2, PHOX2B, PIAS3, PIAS4, PICALM, PID1, PIK3C2B, PIK3C3, PIK3CD, PIK3R2, PIK3R3, PIK3R4, PIK3R6, PINX1, PIP4K2A, PIP5K1A, PITX2, PKIA, PKIG, PKM, PKP3, PLA2G12A, PLA2G2D, PLA2G3, PLA2G4A, PLA2G4E, PLA2G5, PLAA, PLAC8, PLCG2, PLCH2, PLCL2, PLD1, PLD2, PLD3, PLEK, PLEKHA2, PLK1, PLPP1, PLPP2, PLPPR5, PLXNA2, PLXND1, PML, PNMT, PNPLA3, PNRC2, PODXL, POLD4, POLDIP2, POLR3C, POLR3G, POU2F3, POU4F2, PPARD, PPARG, PPBP, PPIL1, PPM1A, PPP1R10, PPP1R3B, PPP1R9B, PPP2CA, PPP2R1A, PPP2R1B, PPP2R2B, PPP2R3C, PPP3CB, PPP5C, PRAF2, PRDM9, PRDX2, PRDX4, PRDX6, PRG2, PRKAA1, PRKAA2, PRKACA, PRKACB, PRKACG, PRKAG1, PRKAG2, PRKAR2A, PRKCA, PRKCD, PRKCQ, PRKCZ, PRKD2, PRKG1, PRKN, PRL, PRM1, PRM3, PRMT2, PRMT9, PROX1, PRRC1, PRSS51, PRXL2A, PSD3, PSEN2, PSMA1, PSMA5, PSMA6, PSMA8, PSMB11, PSMB4, PSMB7, PSMB8, PSMD1, PSMD2, PSMD3, PSMD4, PSMD5, PSMD8, PSMD9, PSME3, PSPC1, PTCH1, PTEN, PTGDR2, PTGES3, PTGFR, PTK2, PTK2B, PTN, PTPN11, PTPN18, PTPN22, PTPRC, PTRH1, PTS, PTTG2, PUS7, PYCARD, PYGO1, QARS1, QDPR, RAB11B, RAB11FIP2, RAB18, RAB21, RAB2A, RAB34, RAB3GAP1, RAB5A, RAB7B, RAB8A, RAB9A, RAC1, RAC2, RACGAP1, RAD51AP1, RAD51C, RAET1L, RAF1, RAI1, RALA, RANBP3L, RANGRF, RAP1A, RAP1B, RAPGEF2, RAPSN, RARA, RARRES2, RASGEF1B, RB1, RBM19, RBM42, RBM8A, RBMXL1, RBMY1A1, RBP4, RBPJ, RBPMS, RBX1, RDH13, RDX, REG3A, REM1, REP15, RFLNB, RFWD3, RFX5, RGCC, RGR, RGS4, RGS8, RHEB, RHOA, RHOC, RHOD, RHOG, RHOT1, RICTOR, RIF1, RITA1, RLN1, RNASE10, RNASE2, RNF111, RNF113A, RNF152, RNF168, RNF175, RNF19A, RNF215, RNF41, RNF6, RNF8, ROCK1, ROM1, ROR1, ROR2, RORC, ROS1, RPA1, RPA2, RPL15, RPL22, RPL26, RPL30, RPL31, RPL37, RPL37A, RPL7L1, RPLP2, RPN2, RPP25L, RPS12, RPS14, RPS19, RPS21, RPS25, RPS26, RPS27, RPS27A, RPS28, RPS6KA4, RPS6KB1, RPS6KC1, RPS7, RPTOR, RRP1B, RSPO1, RSPO2, RTN2, RUFY1, RUNX2, RUVBL2, RYR3, S100A7, S100A8, S1PR2, SACK1D, SACM1L, SAMM50, SAR1A, SART1, SAXO1, SBDS, SCAF11, SCAPER, SCFD1, SCIMP, SCN2A, SCN3B, SCP2, SCRIB, SDHA, SDHD, SDR16C5, SEC16A, SEC61B, SEC63, SEL1L2, SELENOK, SEM1, SEMA3B, SEMA3D, SEMA4G, SEPTIN12, SERGEF, SERINC3, SERPINA1, SERPINA11, SERPINA6, SERPINB2, SERPINB9, SERPINE1, SERPINF1, SERPING1, SESN3, SESTD1, SETDB2, SF1, SF3B1, SFXN5, SGCA, SGF29, SGO1, SGPL1, SH2D1B, SHANK1, SHANK2, SHF, SHISA6, SHLD1, SHQ1, SIAH2, SIGLEC7, SIN3B, SIPA1, SIRPG, SIRT1, SIRT6, SIX4, SKA1, SKI, SKP1, SKP2, SLAMF1, SLAMF6, SLC10A4, SLC12A2, SLC12A5, SLC13A3, SLC15A4, SLC16A13, SLC1A1, SLC22A3, SLC22A5, SLC22A6, SLC24A5, SLC25A12, SLC25A33, SLC26A1, SLC26A6, SLC26A8, SLC27A2, SLC27A3, SLC27A5, SLC2A4, SLC2A6, SLC30A3, SLC31A1, SLC35B3, SLC35D3, SLC37A4, SLC38A1, SLC38A7, SLC38A9, SLC41A1, SLC44A2, SLC4A1, SLC51B, SLC5A8, SLC66A2, SLC6A8, SLC7A11, SLC7A14, SLC8A1, SLC9A1, SLC9A9, SLC9C1, SLFN12, SLIT3, SMAD3, SMAD5, SMARCA1, SMARCA4, SMARCC1, SMARCC2, SMARCD2, SMARCE1, SMC5, SMOC2, SMPD1, SMURF1, SNCA, SNF8, SNRPD3, SNTA1, SNTN, SNX25, SNX33, SOCS2, SOCS4, SOCS5, SORL1, SOS2, SOSTDC1, SOX11, SOX17, SOX21, SOX4, SP1, SPACA7, SPAG1, SPARCL1, SPATA25, SPCS1, SPDYA, SPDYC, SPINK5, SPINT2, SPO11, SPPL2A, SPRTN, SPTAN1, SPTBN1, SPTBN5, SRC, SRD5A1, SREBF2, SRF, SRSF10, SSH3, SSTR2, SSTR3, ST3GAL3, ST8SIA1, STAC, STAC2, STAC3, STARD3NL, STARD4, STAT2, STAT3, STC1, STIL, STK11, STK11IP, STK38, STMN1, STMN2, STOML2, STRC, STX10, STX12, STX17, STXBP1, STXBP4, STYXL1, SUCLG1, SULF1, SULT2A1, SULT2B1, SULT4A1, SULT6B1, SWAP70, SYK, SYNDIG1, SYNE2, SYNGR1, SYNJ2BP, SYS1, SYT10, SYT6, TACC1, TACO1, TACR1, TACR3, TADA3, TAF11, TAF12, TAF4B, TAF5L, TAF6L, TAF9B, TAFAZZIN, TANC2, TAOK1, TAOK3, TAP2, TARDBP, TARM1, TAS2R3, TBC1D10B, TBC1D2, TBC1D20, TBC1D32, TBC1D5, TBCD, TBK1, TBL1XR1, TBX2, TBX6, TBXAS1, TCERG1, TDRD1, TENT4B, TERF2, TERF2IP, TFF3, TFRC, TGFB1, TGFB1I1, TGFB2, TGFB3, TGFBR2, THADA, THAP7, THBS1, THOC1, THOC2, THTPA, TIAM1, TIFAB, TIGIT, TIMM29, TIMM8A, TIMP2, TKTL1, TLR2, TLR3, TLR4, TMED10, TMEM100, TMEM106B, TMEM109, TMEM182, TMEM41B, TMEM63A, TMEM63C, TMEM9, TMPRSS6, TNF, TNFRSF14, TNFRSF1B, TNFRSF21, TNFSF11, TNFSF4, TNNT1, TOMM20, TOMM70, TOP1, TOX, TP53, TP53BP1, TP63, TP73, TPCN2, TPM1, TPR, TRAF2, TRAF6, TRAFD1, TRH, TRIAP1, TRIB2, TRIB3, TRIM10, TRIM14, TRIM34, TRIM54, TRIM56, TRIM6, TRIM68, TRIM71, TRIOBP, TRPA1, TRPC4, TRPM4, TRPV2, TRPV4, TSKU, TSLP, TSPAN6, TTBK2, TTC21A, TUB, TUBA3C, TUBA3D, TUBA3E, TUBA4B, TUBB4B, TUBGCP2, TULP1, TWF2, TWIST2, TWNK, TXNIP, TYROBP, TYRP1, UBA52, UBE2N, UBQLN4, UBR3, UCHL1, UCHL3, UFD1, UGT1A1, UGT1A7, UGT1A9, UGT3A2, ULBP2, UMOD, UNC13C, UNC79, UQCRH, USP13, USP22, USP46, USP9Y, VAMP2, VAMP8, VANGL2, VAV1, VCAM1, VCPIP1, VDR, VEGFA, VIP, VMP1, VPS28, VPS29, VPS35, VPS4B, VTN, WAS, WBP2NL, WBP4, WDR19, WDR35, WDR36, WDR4, WDR45B, WDR5, WDR5B, WDR77, WLS, WNK3, WNK4, WNT10B, WNT2, WNT3A, WNT5A, WNT8B, WRAP73, WT1, WWP1, WWTR1, XCL1, XIAP, XPO1, XRCC2, XRCC5, XRCC6, YARS2, YBEY, YBX2, YTHDC2, YWHAE, YWHAH, YY1, ZBTB1, ZBTB16, ZBTB7B, ZC3H13, ZDHHC15, ZDHHC20, ZDHHC5, ZDHHC6, ZFP36, ZFP36L1, ZFPM1, ZFPM2, ZFYVE27, ZMYM2, ZNF16, ZNF274, ZNF366, ZNF431, ZNF541, ZNF580, ZNF609, ZNF620, ZNF675, ZNF683, ZNF689, ZSWIM8, ZYX
